Paper: PMC13736556
Source: Rummagene, which extracts columns of genes from supplementary tables. Genes are given as human symbols even where the study used another organism, and not in the table's order.

Column: ALZ-22-e71943-s001.docx-4-Gene
Genes (5): GRN MAPT TMEM106B TNIP1 UNC13A
